Paper: PMC9300200
Gene lists read by software from the paper's tables and supplementary files (Rummagene). Names were converted to human gene symbols, whatever the organism studied; row order is not kept.

Column: ANA-91-66.nxml--Proteins
Caption: FC in iSFN compared to secondary SFN (1.61 vs 0.106, p = 0.009; Table **2**)  Protein Fold Changes of Shortlisted Proteins between Idiopathic SFN and Secondary SFN Patients in the Main CohortMedian (5th to 95th percentile)MX1DBNLKRT8LIN28AMETTL3NCOA5PTPN1ZN276MIF
Genes (8): MX1, KRT8, NCOA5, MIF, METTL3, LIN28A, DBNL, PTPN1
